Gene lists read by software from the paper's tables and supplementary files (Rummagene). Names were converted to human gene symbols, whatever the organism studied; row order is not kept.

Genes (7): ADAR, GAPDH, IL10, IL1B, IL4, IL6, SOCS3
Column: MI2020-9607535.nxml--Gene
Caption: primer pairs were designed by Tsingke Biological Technology (Beijing, China) and are shown in **Table 1**  Quantitative RT-PCR primers used in this researchADAR1SOCS3IL-1βIL-4IL-6IL-10TNF-αpri-miR-30aGAPDH

Paper: PMC7128072
